Source: Rummagene, which extracts columns of genes from supplementary tables. Genes are given as human symbols even where the study used another organism, and not in the table's order.

Genes (7): ASXL1, ATR, CHEK2, FAN1, PRKN, SLX4, TREX1
Column: 41598_2022_Article_6782.nxml--Gene
Caption: three frameshift deletions, and one nonsense variant. The variant information is shown in Table **3**  Likely pathogenic and pathogenic variants informationATRPARK2SLX4OGG1#TREX1ASXL1FAN1CHEK2

Paper: PMC8857274
